Paper: PMC7289598
Gene lists read by software from the paper's tables and supplementary files (Rummagene). Names were converted to human gene symbols, whatever the organism studied; row order is not kept.

Column: elife-58925-supp7.csv--Dependency
Caption: an FDR of 20% we found 11 robust genetic interactions involving passenger gene alterations (**Supplementary file 7**)  Passenger gene dependencies
Genes (9): MDM2, DDX5, MPL, VPS4A, CDKN2A, CCND2, RPL22L1, RXRA, TIMM17A

Column: elife-58925-supp3.xlsx-Reproducible_Genetic_Dependenci-Dependency
Caption: at least one discovery screen, only 229 could be validated in a second screen (**Supplementary file 3**)  Reproducible genetic dependencies
Genes (204): ZFR, SEMA3F, PIK3CA, HMGA1, LRWD1, OR2T5, UBE2T, E2F1, H2BC21, GRHL2, PHOX2A, SPINT1, TUBA4A, KIAA1143, SLC25A1, TRIM61, BRAF, TFAP2C, NDUFB2, RAB6A, FOXA1, MAPK1, SDHA, ELAVL1, NPM1, UBR5, SHOC2, USP1, H2BC5, OGFOD1, RAF1, SUCLA2, WDR89, UBN1, MDM4, PRP4K, NT5C3A, TREML2, MSI2, NDUFA3, KNTC1, ZNF217, LIAS, H1-4, ZNHIT6, TP53BP1, NFKBIE, EGLN1, LIPT1, USP7, PSPC1, PTBP1, SETX, ZBTB12, CEACAM6, CYB5R4, PARD3, NDUFB8, RASGRP1, PKD1, UMPS, TP53, PTPN11, TFDP1, CPOX, NUFIP1, PITRM1, PARD6B, ACD, FANCA, BCL2, MDM2, WDR38, SMARCA4, BPTF, XRCC4, CDK4, TUBB4A, SEPHS1, NDUFB7, CELF1, DROSHA, CTNNB1, BRAP, PARN, SLC52A2, ZFAT, HERC2, PPP2R2A, XRCC2, MARCKS, SLC6A6, SMPD1, ATP2B4, FOXN4, RBM15, HDAC4, NRAS, ARHGAP9, RIF1, NDUFA2, STAT5A, PSMD8, UBE3D, COXFA4, SMARCA2, EXOC5, RNF8, PEA15, UBE2S, ZNF593, PBRM1, ZNF622, UQCRB, ZNF367, CSNK1A1, NFIB, MDH2, MAP2K1, IMPDH2, DYRK1A, RER1, ERBB2, RHOQ, CDK6, ZFAND5, ERBB3, PIK3CB, SMAD7, ZC3HC1, BRMS1L, SPRR2G, DAXX, RBM27, PPM1D, ME1, TBX3, EPSTI1, MIEN1, CCDC137, CDK2, MED13L, KRAS, UBAP2L, CDKN2A, CCNE1, TFAP4, NDUFC2, SCNM1, TUBE1, LUC7L2, SAFB, KIF18B, GAR1, PIAS1, DAZAP1, CDK8, MZF1, USF2, ABCB10, CKS1B, HM13, PCGF2, ARMC6, FANCC, CCR2, RAD54L2, CIT, PPM1G, METAP2, RPL22L1, NASP, PIAS4, SERINC4, MARK2, ADRM1, SKP2, UBQLN1, TUBD1, TRIP13, TBX2, NOLC1, GATA3, ACAD9, SLC20A2, CCDC6, RAD54L, WRN, ANKRD49, E2F3, USP17L5, PEX11B, RPIA, RRAD, WDR62, DIDO1, IRS2, ARID1B, CREBBP, CR1L, IGF2BP2, POT1, RPUSD3, EGFR

Column: elife-58925-supp4.xlsx-Pathway_Enrichment-Driver
Caption: driver gene itself was also annotated as a member of the most enriched pathway (**Supplementary file 4**)  Pathway enrichment of driver gene dependencies
Genes (5): BRAF, RB1, CDKN2A, PTEN, NRAS
